Gene lists read by software from the paper's tables and supplementary files (Rummagene). Names were converted to human gene symbols, whatever the organism studied; row order is not kept.

Genes (34): FGF2 FLT4 GCGR GNG12 GNG4 H2AC19 IL9R IQSEC1 ITGA4 LAMB4 LTB4R2 MAPK3 NAGA NCAM2 NDUFA5 NDUFB3 OR1L4 PARD6B PDE7B PRF1 PRKAG3 PRKCB RAC2 RBL2 RHOA RIPK2 SDHD SEMA3A SGO1 SNRNP70 SOS2 TOLLIP UBE2D2 WNT8B
Column: cas0105-0537-sd5.xls-Table_S2-A-Unnamed_100
Caption: Gene sets of the KEGG pathway, STAT3, NF-κB and PI3K/Akt

Genes (34): FGF20 GDF5 GH1 GNG5 GRB2 H2AC21 IQSEC2 IRF9 ITGA5 LAMC1 MAPT MYLK NAGLU NDUFA6 NDUFB4 NEGR1 OR1L6 PARD6G PDE8A PRKAR1A PRKCA PRKCD PRKCG RAP1A RBX1 RPS6KA1 SEMA3B SKP1 SNRPA SOS1 SRC TRAF3 UBE2D3 WNT9A
Column: cas0105-0537-sd5.xls-Table_S2-A-Unnamed_101
Caption: Gene sets of the KEGG pathway, STAT3, NF-κB and PI3K/Akt

Genes (34): FGF21 GH1 GH2 GNG7 H2AC20 HRAS IQSEC3 ITGA6 JAK1 LAMC2 MME MYLK2 NAGPA NDUFA7 NDUFB5 NEO1 OR1L8 PDE8B PPP2CA PRKAR1B PRKCB PRKCE PRKX RAP1B RPS6KA2 SEMA3C SFN SLC18A1 SLK SNRPA1 SOS2 TRAF6 UBE2D4 WNT9B
Column: cas0105-0537-sd5.xls-Table_S2-A-Unnamed_102
Caption: Gene sets of the KEGG pathway, STAT3, NF-κB and PI3K/Akt

Genes (31): FGF22 GH2 GHR GNG8 H2BC21 HSPA1A ITCH ITGA7 JAK2 LAMC3 MYLK3 NAE1 NAPSA NDUFA8 NDUFB6 NFASC OR1M1 PDE9A PPP2CB PRKAR2A PRKCG PSEN1 RAPGEF3 RPS6KA3 SEMA3D SKP1 SLC18A2 SMC1A SNRPB TEC UBE2E1
Column: cas0105-0537-sd5.xls-Table_S2-A-Unnamed_103
Caption: Gene sets of the KEGG pathway, STAT3, NF-κB and PI3K/Akt

Genes (31): FGF23 GHR GHRHR GNGT1 H2BC18 HSPA1B ITGA8 JAK3 KDR NCSTN NDUFA9 NDUFB7 NEU1 NLGN1 NOS1 OR1N1 PFAS PPP2R1A PRKAR2B PRKCH PTK2B RAC1 RAPGEF4 RPS6KA4 SEMA3E SKP2 SLC25A31 SMC1B SNRPB2 TNF UBE2E2
Column: cas0105-0537-sd5.xls-Table_S2-A-Unnamed_104
Caption: Gene sets of the KEGG pathway, STAT3, NF-κB and PI3K/Akt

Genes (31): FGF3 GHSR GNGT2 H3C15 HGF HSPA1L ITGA9 KIT LEP NDUFA1 NDUFAB1 NDUFB8 NLGN2 NOS2 NPC1 OR1N2 PKLR PPP2R1B PRKCI PRKCQ PTPN11 RAC2 RASSF5 RPS6KA5 SEMA3F SLC25A4 SMAD2 SMC3 SNRPC UBE2E3 VAV1
Column: cas0105-0537-sd5.xls-Table_S2-A-Unnamed_105
Caption: Gene sets of the KEGG pathway, STAT3, NF-κB and PI3K/Akt

Genes (32): FGF4 GIPR GRB2 H3C14 HSPA2 IFNA1 ITGAD LDLR LEPR MAP2K1 NDUFA10 NDUFB1 NDUFB9 NLGN3 NOS3 NPC2 OR1Q1 PKM PPP2R2A PRKCZ PRKG1 PTPN6 RAC3 RHOA RPS6KA6 SEMA3G SLC25A5 SMAD3 SNRPD1 SPDYA UBE2F VAV2
Column: cas0105-0537-sd5.xls-Table_S2-A-Unnamed_106
Caption: Gene sets of the KEGG pathway, STAT3, NF-κB and PI3K/Akt

Genes (31): FGF5 GLP1R GRK1 H3C13 HSPA6 IFNA10 ITGAE LDLRAP1 LIF MAPK1 NDUFA2 NDUFB10 NDUFC1 NLGN4X NTSR1 OR1S1 PLA2G15 PNP PPP2R2B PRKX RAC1 RBX1 RHOH SEMA4A SH2B1 SLC25A6 SMAD4 SNRPD2 SPDYC UBE2G1 VAV3
Column: cas0105-0537-sd5.xls-Table_S2-A-Unnamed_107
Caption: Gene sets of the KEGG pathway, STAT3, NF-κB and PI3K/Akt

Genes (31): FGF6 GLP2R GRK4 H4C14 HSPA8 IFNA13 ITGAL LIFR MAPK10 NDUFA3 NDUFB2 NDUFC2 NRCAM OR1S2 OXTR PNPT1 PPP2R2C PPT1 PTGIR PTPN1 RAC2 RHOA ROCK1 SEMA4B SH2B2 SLC6A3 SMC1A SNRPD3 STAG3 UBE2G2 ZAP70
Column: cas0105-0537-sd5.xls-Table_S2-A-Unnamed_108
Caption: Gene sets of the KEGG pathway, STAT3, NF-κB and PI3K/Akt

Genes (30): COXFA4 FGF7 GLRA1 GRK5 H4C15 HSPB1 IFNA14 ITGAM MAPK3 MPL NDUFB3 NDUFS1 NRXN1 OR2A1 P2RX1 POLA1 PPP2R2D PPT2 PTPRF RAC3 RAF1 ROCK1 ROCK2 SEMA4C SH2B3 SMC1B SNCA SNRPE UBE2H YWHAB
Column: cas0105-0537-sd5.xls-Table_S2-A-Unnamed_109
Caption: Gene sets of the KEGG pathway, STAT3, NF-κB and PI3K/Akt

Genes (31): COXFA4L2 FGF8 GLRA2 GRK6 H2AC25 IFNA16 IKBKB ITGAV MAPK8 MDM2 MYC NDUFB4 NDUFS2 NRXN2 OR2A12 P2RX2 POLA2 PRKCA PSAP PYGB RAET1E RAMP1 ROCK2 SEMA4D SHC1 SIPA1 SMC3 SNCAIP SNRPF UBE2I YWHAE
Column: cas0105-0537-sd5.xls-Table_S2-A-Unnamed_110
Caption: Gene sets of the KEGG pathway, STAT3, NF-κB and PI3K/Akt

Genes (31): FGF9 GLRA3 GRK7 H2BC26 IFNA17 IKBKG ITGAX MAPK9 MET NDUFA5 NDUFB5 NDUFS3 NRXN3 OR2A14 OSM P2RX3 POLD1 PRKCB PSAPL1 PYGL RAET1G RAMP2 RUVBL1 SEMA4F SHC2 SNRPG STAG1 TH THY1 UBE2J1 YWHAG
Column: cas0105-0537-sd5.xls-Table_S2-A-Unnamed_111
Caption: Gene sets of the KEGG pathway, STAT3, NF-κB and PI3K/Akt

Genes (31): FGFR1 GLRB GSK3A H3-4 IFNA2 IL1A ITGB1 MET NDUFA6 NDUFB6 NDUFS4 NEDD4 OCLN OR2A2 OSMR P2RX4 POLD2 PRKCD PYGM RAET1L RAMP3 SCARB2 SEMA4G SENP2 SHC3 SNW1 STAG2 TXK UBA1 UBE2J2 YWHAH
Column: cas0105-0537-sd5.xls-Table_S2-A-Unnamed_112
Caption: Gene sets of the KEGG pathway, STAT3, NF-κB and PI3K/Akt

Genes (30): FGFR2 GNRHR GSK3B H4C16 IFNA21 IL1B ITGB2 MYL10 NDUFA7 NDUFB7 NDUFS5 NEDD4L OR2A25 P2RX5 PDCD1 PIAS1 POLD3 PRKCE RAF1 RHOA SEMA5A SFRP1 SGSH SHC4 TFDP1 U2SURP UBA7 UBE2K VASP YWHAQ
Column: cas0105-0537-sd5.xls-Table_S2-A-Unnamed_113
Caption: Gene sets of the KEGG pathway, STAT3, NF-κB and PI3K/Akt

Genes (31): FGFR3 GPR156 HCK HLA-DMA IFNA4 IL1R1 ITGB3 MYL12A NDUFA8 NDUFB8 NDUFS6 NTRK1 OR2A4 P2RX6 PDCD1LG2 PIAS2 POLD4 PRKCG RAPGEF1 ROCK1 SEMA5B SFRP2 SH2D1A SLC11A1 SORT1 SYF2 TFDP2 UBB UBE2L3 VAV1 YWHAZ
Column: cas0105-0537-sd5.xls-Table_S2-A-Unnamed_114
Caption: Gene sets of the KEGG pathway, STAT3, NF-κB and PI3K/Akt

Genes (30): FH GPR35 HLA-DMB HRAS IFNA5 IL1R2 ITGB4 MYL12B NDUFA9 NDUFB9 NDUFS7 OR2A42 P2RX7 PARD3 PECAM1 PIAS3 POLE PRKCH RHEB ROCK2 SEMA6A SFRP4 SH2D1B SLC11A2 SOS1 TCERG1 TGFB1 UBE2G1 UBE2L6 VAV2
Column: cas0105-0537-sd5.xls-Table_S2-A-Unnamed_115
Caption: Gene sets of the KEGG pathway, STAT3, NF-κB and PI3K/Akt

Genes (29): GPR50 HLA-DOA IFNA6 IKBKB ITGB5 JMJD7-PLA2G4B MYL2 NDUFAB1 NDUFC1 NDUFS8 OR2A5 PARD6A PDE1A PIAS4 POLE2 PRKCI PTPRC RHOQ SEMA6B SFRP5 SH3BP2 SLC17A5 SOS2 TGFB2 THOC1 UBE2G2 UBE2M VAV3 VEGFD
Column: cas0105-0537-sd5.xls-Table_S2-A-Unnamed_116
Caption: Gene sets of the KEGG pathway, STAT3, NF-κB and PI3K/Akt

Genes (29): FLT3 GPR83 HLA-DOB IFNA7 IKBKG ITGB6 JUN MYL5 NDUFB1 NDUFC2 NDUFV1 OR2A7 PARD6B PDE1B PIK3CA POLE3 PRKCQ PTPRF RPS6 SEMA6C SHC1 SIAH1 SMPD1 TGFB3 THOC2 TP53 UBE2J1 UBE2N VCAM1
Column: cas0105-0537-sd5.xls-Table_S2-A-Unnamed_117
Caption: Gene sets of the KEGG pathway, STAT3, NF-κB and PI3K/Akt

Genes (29): CXCL8 FLT3LG GRIA1 HLA-DPA1 IFNA8 ITGB7 JUND MYL7 NDUFB10 NDUFS1 NDUFV2 OR2AE1 PARD6G PDE1C PIK3CB POLE4 PRKCZ PTPRM RPS6KB1 SEMA6D SHC2 SKP1 SORT1 THOC3 TP53 TP73 UBE2J2 UBE2NL VCL
Column: cas0105-0537-sd5.xls-Table_S2-A-Unnamed_118
Caption: Gene sets of the KEGG pathway, STAT3, NF-κB and PI3K/Akt

Genes (28): ALYREF FN1 GRIA2 HLA-DPB1 IFNAR1 ITGB8 ITK KRAS MYL9 NDUFB2 NDUFS2 NDUFV3 OR2AG1 PDCD6IP PDGFRA PIK3CD POLR1A PTEN PVR RPS6KB2 SEMA7A SHC3 SMAD2 SUMF1 TRAF6 TTK UBE2L3 UBE2O
Column: cas0105-0537-sd5.xls-Table_S2-A-Unnamed_119
Caption: Gene sets of the KEGG pathway, STAT3, NF-κB and PI3K/Akt

Genes (28): FOS GRIA3 HLA-DQA1 IFNAR2 JAK2 KRAS MAP2K1 MYLK NDUFB3 NDUFS3 NECTIN1 OR2AG2 PDGFRA PDGFRB PIK3CG POLR1B PPA1 RAB13 RPTOR SHC4 SLIT1 SMAD3 TCIRG1 TRA2A UBE2L6 UBE2Q1 WEE1 YWHAB
Column: cas0105-0537-sd5.xls-Table_S2-A-Unnamed_120
Caption: Gene sets of the KEGG pathway, STAT3, NF-κB and PI3K/Akt

Genes (28): FOXO1 GRIA4 HLA-DQA2 IFNB1 JAK3 LIMK1 MAP2K2 MYLK2 NDUFB4 NDUFS4 NECTIN2 OR2AK2 PHKA1 PIK3R1 PIKFYVE POLR1C PPA2 RAB3B SH2B2 SLIT2 SMAD4 SOS1 TPP1 TRA2B UBE2Q2 UCHL1 WEE2 YWHAE
Column: cas0105-0537-sd5.xls-Table_S2-A-Unnamed_121
Caption: Gene sets of the KEGG pathway, STAT3, NF-κB and PI3K/Akt

Genes (27): FZD1 GRID1 HLA-DQB1 IFNE KRAS LIMK2 MAP2K3 MYLK3 NDUFB5 NDUFS5 NECTIN3 OR2AT4 PHKA2 PIK3R2 PIP4K2B POLR1D RHOA SDHA SHC1 SLIT3 SOS2 SOX17 TXNL4A UBE2QL1 UQCR10 YWHAB YWHAG
Column: cas0105-0537-sd5.xls-Table_S2-A-Unnamed_122
Caption: Gene sets of the KEGG pathway, STAT3, NF-κB and PI3K/Akt

Genes (26): FZD10 GRID2 HLA-DRA IFNG LYN MAP2K4 MYL11 NDUFB6 NDUFS6 OR2B11 PHKB PIK3R3 PIP5K1A POLR1E RRAS SDC1 SDHB SHC2 SRGAP1 SYK TBL1X U2AF1 UBE2R2 UQCR11 YWHAE YWHAH
Column: cas0105-0537-sd5.xls-Table_S2-A-Unnamed_123
Caption: Gene sets of the KEGG pathway, STAT3, NF-κB and PI3K/Akt

Genes (26): FZD2 GRIK1 HLA-DRB1 IFNGR1 MAP2K1 MAP2K5 NDUFB7 NDUFS7 OR2B2 PAK1 PHKG1 PIK3R5 PIP5K1B POLR2A RRAS2 SDC2 SDHC SHC3 SRGAP2 TBL1XR1 TNF U2AF2 UBE2S UQCRB YWHAG YWHAQ
Column: cas0105-0537-sd5.xls-Table_S2-A-Unnamed_124
Caption: Gene sets of the KEGG pathway, STAT3, NF-κB and PI3K/Akt

Genes (26): FZD3 GRIK2 HLA-DRB3 IFNGR2 MAP2K6 MAPK1 NDUFB8 NDUFS8 OR2B3 PAK2 PHKG2 PIM1 PIP5K1C POLR2B SDC3 SDHD SHC4 SPTAN1 SRGAP3 TBL1Y TNFRSF10A UBE2U UQCRC1 USP39 YWHAH YWHAZ
Column: cas0105-0537-sd5.xls-Table_S2-A-Unnamed_125
Caption: Gene sets of the KEGG pathway, STAT3, NF-κB and PI3K/Akt

Genes (27): FZD4 GRIK3 HLA-DRB4 IFNK MAP2K1 MAP2K7 MAPK3 NDUFB9 NDUFV1 OR2B6 PAK3 PLCB1 PLD1 POLR2C PRL SDC4 SLC2A4 SRC TCF7 TCIRG1 TNFRSF10B UBE2W UNC5A UQCRC2 WBP11 YWHAQ ZNF274
Column: cas0105-0537-sd5.xls-Table_S2-A-Unnamed_126
Caption: Gene sets of the KEGG pathway, STAT3, NF-κB and PI3K/Akt

Genes (26): FZD5 GRIK4 HLA-DRB5 IFNW1 MAP2K2 MAP3K1 NCF1 NDUFC1 NDUFV2 OR2C1 PAK4 PLCB2 PLD2 POLR2D PRLR SELE SOCS1 SYMPK TCF7L1 TNFRSF10C UBE2Z UNC5B UQCR10 UQCRFS1 XAB2 YWHAZ
Column: cas0105-0537-sd5.xls-Table_S2-A-Unnamed_127
Caption: Gene sets of the KEGG pathway, STAT3, NF-κB and PI3K/Akt

Genes (26): FZD6 GRIK5 IFNG IL10 MAP3K11 MAPK1 NDUFC2 NDUFV3 NFKB1 OR2C3 PAK6 PLCB3 POLR2E PRKCI PTPN11 SELL SOCS2 TCF7L2 TJAP1 TNFRSF10D UBE3A UNC5C UQCR11 UQCRH ZBTB17 ZMAT2
Column: cas0105-0537-sd5.xls-Table_S2-A-Unnamed_128
Caption: Gene sets of the KEGG pathway, STAT3, NF-κB and PI3K/Akt

Genes (24): FZD7 GRIN1 IL10 IL10RA MAP3K12 MAPK3 NDUFS1 NFKBIA NRF1 OR2D2 PAK5 PLCB4 POLR2F PRKCZ PTPN6 SELP SOCS3 TJP1 TNFSF10 TP53 UBE3B UNC5D UQCRB UQCRHL
Column: cas0105-0537-sd5.xls-Table_S2-A-Unnamed_129
Caption: Gene sets of the KEGG pathway, STAT3, NF-κB and PI3K/Akt

Genes (22): FZD8 GRIN2A IL10RB MAP3K13 MOS NDUFS2 NFKBIB OR2D3 PARVA PLCB1 PLCD1 POLR2G PSD SELPLG SOCS1 SOCS4 TJP2 TYROBP UBE3C UQCRC1 UQCRQ VANGL1
Column: cas0105-0537-sd5.xls-Table_S2-A-Unnamed_130
Caption: Gene sets of the KEGG pathway, STAT3, NF-κB and PI3K/Akt

Genes (22): FZD9 GRIN2B IL11 MAP3K14 MRAS NDUFS3 NRAS OR2F1 PARVB PLCB2 PLCD3 POLR2H PSD2 SIGLEC1 SOCS2 SORBS1 TJP3 UBE4A ULBP1 UQCRC2 VANGL2 VDAC1
Column: cas0105-0537-sd5.xls-Table_S2-A-Unnamed_131
Caption: Gene sets of the KEGG pathway, STAT3, NF-κB and PI3K/Akt

Genes (22): GLI1 GRIN2C IL11RA MAP3K2 MSN NDUFS4 OR2F2 PAK1 PARVG PLCB3 PLCD4 POLR2I PSD3 SOCS3 SOS1 SPN UBE4B ULBP2 UQCRFS1 VAPA VDAC2 WIF1
Column: cas0105-0537-sd5.xls-Table_S2-A-Unnamed_132
Caption: Gene sets of the KEGG pathway, STAT3, NF-κB and PI3K/Akt

Genes (22): GLI2 GRIN2D IL12A MAP3K3 MYH10 NDUFS5 OR2G2 PARD3 PDGFA PLCB4 PLCE1 POLR2J PSD4 SOCS4 SOS2 UBOX5 ULBP3 UQCRH VCAM1 VDAC3 WNT1 YES1
Column: cas0105-0537-sd5.xls-Table_S2-A-Unnamed_133
Caption: Gene sets of the KEGG pathway, STAT3, NF-κB and PI3K/Akt

Genes (22): GLI3 GRIN3A IL12B MAP3K20 MAP3K4 MYH14 NDUFS6 OR2G3 PDGFB PF4 PLCG1 POLR2A POLR2J2 RAB11A SNRPB SOCS5 SREBF1 UBR5 UQCRHL VAV1 VCAN WNT10A
Column: cas0105-0537-sd5.xls-Table_S2-A-Unnamed_134
Caption: Gene sets of the KEGG pathway, STAT3, NF-κB and PI3K/Akt

Genes (20): GRB2 GRIN3B IL12RB1 MAP3K5 MYH9 NDUFS7 OR2G6 PDGFC PF4V1 PLCG2 POLR2B POLR2J3 RAB11B SNRPD1 SOCS7 TRIP10 UQCRQ VAV2 VHL WNT10B
Column: cas0105-0537-sd5.xls-Table_S2-A-Unnamed_135
Caption: Gene sets of the KEGG pathway, STAT3, NF-κB and PI3K/Akt

Genes (19): GRM1 GSK3B IL12RB2 MAP3K6 MYL10 NDUFS8 OR2H1 PDGFD PIK3CA PLCZ1 POLR2C POLR2K RAB11FIP1 SNRPD3 SOS1 TSC1 VAV3 WNT11 WWP1
Column: cas0105-0537-sd5.xls-Table_S2-A-Unnamed_136
Caption: Gene sets of the KEGG pathway, STAT3, NF-κB and PI3K/Akt

Genes (19): GRM2 GSTP1 IL13 MAP3K7 MYL12A NDUFV1 OR2H2 PDGFRA PIK3CB PLN POLR2D POLR2L RAB11FIP2 SOS2 SSB TSC2 WNT16 WWP2 ZAP70
Column: cas0105-0537-sd5.xls-Table_S2-A-Unnamed_137
Caption: Gene sets of the KEGG pathway, STAT3, NF-κB and PI3K/Akt

Genes (17): GRM3 HDAC1 IL13RA1 MAP3K8 MYL12B NDUFV2 OR2J2 PDGFRB PIK3CD POLR2E POLR3A PPID RAB11FIP3 SPRED1 TNF WNT2 XIAP
Column: cas0105-0537-sd5.xls-Table_S2-A-Unnamed_138
Caption: Gene sets of the KEGG pathway, STAT3, NF-κB and PI3K/Akt

Genes (16): GRM4 HDAC2 IL15 MAP4K1 MYL2 NDUFV3 OR2J3 PDPK1 PIK3CG POLR2F POLR3B PPP3CA RAB11FIP4 SPRED2 TRIM21 WNT2B
Column: cas0105-0537-sd5.xls-Table_S2-A-Unnamed_139
Caption: Gene sets of the KEGG pathway, STAT3, NF-κB and PI3K/Akt

Genes (16): GRM5 HGF IL15RA MAP4K2 MYL5 NOS1 OR2K2 PGF PIK3R1 POLR2G POLR3C PPP3CB RAB11FIP5 RO60 SPRY1 WNT3
Column: cas0105-0537-sd5.xls-Table_S2-A-Unnamed_140
Caption: Gene sets of the KEGG pathway, STAT3, NF-κB and PI3K/Akt

Genes (15): GRM6 HHIP IL17A MAP4K3 MYL7 OR2L13 PIK3CA PIK3R2 PLCB1 POLR2H POLR3D PPP3CC RAB22A SPRY2 WNT3A
Column: cas0105-0537-sd5.xls-Table_S2-A-Unnamed_141
Caption: Gene sets of the KEGG pathway, STAT3, NF-κB and PI3K/Akt

Genes (15): GRM7 HIF1A IL17B MAP4K4 MYL9 OR2L2 PIK3CB PIK3R3 PLCB2 POLR2I POLR3F PPP3R1 RAB31 SPRY3 WNT4
Column: cas0105-0537-sd5.xls-Table_S2-A-Unnamed_142
Caption: Gene sets of the KEGG pathway, STAT3, NF-κB and PI3K/Akt

Genes (15): GRM8 HRAS IL17RA MAPK1 MYLK OR2L3 PIK3CD PIK3R5 PLCB3 POLR2J POLR3G PPP3R2 RAB4A SPRY4 WNT5A
Column: cas0105-0537-sd5.xls-Table_S2-A-Unnamed_143
Caption: Gene sets of the KEGG pathway, STAT3, NF-κB and PI3K/Akt

Genes (15): GRPR HSP90AA1 IL17RB MAPK10 MYLK2 OR2L8 PIK3CG PLCB1 PLCB4 POLR2J2 POLR3GL PRKACA RAB5A STAM WNT5B
Column: cas0105-0537-sd5.xls-Table_S2-A-Unnamed_144
Caption: Gene sets of the KEGG pathway, STAT3, NF-κB and PI3K/Akt

Genes (15): GZMA HSP90AB1 IL18 MAPK11 MYLK3 OR2M2 PIK3R1 PLCB2 POLR2J3 POLR3H PPP3CA PRKACB RAB5B STAM2 WNT6
Column: cas0105-0537-sd5.xls-Table_S2-A-Unnamed_145
Caption: Gene sets of the KEGG pathway, STAT3, NF-κB and PI3K/Akt

Genes (15): HCRTR1 HSP90B1 IL18R1 MAPK12 MYL11 OR2M3 PIK3R2 PLCB3 POLR2K POLR3K PPP3CB PRKACG RAB5C STAT1 WNT7A
Column: cas0105-0537-sd5.xls-Table_S2-A-Unnamed_146
Caption: Gene sets of the KEGG pathway, STAT3, NF-κB and PI3K/Akt

Genes (15): HCRTR2 IGF1 IL18RAP MAPK13 NCKAP1 OR2M4 PIK3R3 PLCB4 POLR2L PPAT PPP3CC PRKCA RABEP1 STAT2 WNT7B
Column: cas0105-0537-sd5.xls-Table_S2-A-Unnamed_147
Caption: Gene sets of the KEGG pathway, STAT3, NF-κB and PI3K/Akt

Genes (15): HRH1 IGF1R IL19 MAPK14 NCKAP1L OR2M5 PIK3R5 PPARG PPBP PPP3R1 PRKCB RET STAT3 URAD WNT8A
Column: cas0105-0537-sd5.xls-Table_S2-A-Unnamed_148
Caption: Gene sets of the KEGG pathway, STAT3, NF-κB and PI3K/Akt

Genes (14): HRH2 IKBKB IL1A MAPK3 NRAS OR2M7 PIP5K1C PPARGC1A PPP3R2 PRIM1 PRKCG RNF41 STAT4 WNT8B
Column: cas0105-0537-sd5.xls-Table_S2-A-Unnamed_149
Caption: Gene sets of the KEGG pathway, STAT3, NF-κB and PI3K/Akt

Genes (15): HRH3 IKBKG IL1B MAPK7 OR2S2 PAK1 PPID PPP1CA PREX1 PRIM2 PRKX PSEN1 RUFY1 STAT5A WNT9A
Column: cas0105-0537-sd5.xls-Table_S2-A-Unnamed_150
Caption: Gene sets of the KEGG pathway, STAT3, NF-κB and PI3K/Akt

Genes (15): HRH4 IL1R1 IL6 MAPK8 OR2T1 PAK2 PPP1CB PRKACA PRPS1 PSEN2 PTAFR RCOR1 SH3GL1 STAT5B WNT9B
Column: cas0105-0537-sd5.xls-Table_S2-A-Unnamed_151
Caption: Gene sets of the KEGG pathway, STAT3, NF-κB and PI3K/Akt

Genes (14): CXCL8 HTR1A IL1R2 MAPK8IP1 OR2T10 PAK3 PPP1CC PRKACB PRPS1L1 PSENEN PTGER1 REST SH3GL2 STAT6
Column: cas0105-0537-sd5.xls-Table_S2-A-Unnamed_152
Caption: Gene sets of the KEGG pathway, STAT3, NF-κB and PI3K/Akt

Genes (14): HTR1B IL1RAP ITGA2 MAPK8IP2 OR2T11 PAK4 PPP1R12A PRKACG PRPS2 PTGER3 RYR3 SDHA SH3GL3 TPO
Column: cas0105-0537-sd5.xls-Table_S2-A-Unnamed_153
Caption: Gene sets of the KEGG pathway, STAT3, NF-κB and PI3K/Akt

Genes (14): HTR1D IL2 ITGA2B MAPK8IP3 OR2T12 PAK6 PRKCA PRKCB PRUNE1 PTGFR SDHA SDHB SH3GLB1 TSLP
Column: cas0105-0537-sd5.xls-Table_S2-A-Unnamed_154
Caption: Gene sets of the KEGG pathway, STAT3, NF-κB and PI3K/Akt

Genes (14): HTR1E IL20 ITGA3 MAPK9 OR2T2 PAK5 PRKCB PRKCD PTK2B RRM1 SDHB SDHC SH3GLB2 TYK2
Column: cas0105-0537-sd5.xls-Table_S2-A-Unnamed_155
Caption: Gene sets of the KEGG pathway, STAT3, NF-κB and PI3K/Akt

Genes (13): HTR1F IL20RA ITGA6 MAPKAPK2 OR2T27 PDGFA PRKCG PRKCZ RRM2 RYR1 SDHC SDHD SH3KBP1
Column: cas0105-0537-sd5.xls-Table_S2-A-Unnamed_156
Caption: Gene sets of the KEGG pathway, STAT3, NF-κB and PI3K/Akt

Genes (13): HTR2A IL20RB ITGAV MAPKAPK3 OR2T29 PDGFB PRKX PTEN RRM2B RYR2 SDHD SIN3A SMAP1
Column: cas0105-0537-sd5.xls-Table_S2-A-Unnamed_157
Caption: Gene sets of the KEGG pathway, STAT3, NF-κB and PI3K/Akt

Genes (12): HTR2B IL21 ITGB1 MAPKAPK5 OR2T3 PDGFC PTK2 RYR3 SLC25A31 SMAP2 SNCA XDH
Column: cas0105-0537-sd5.xls-Table_S2-A-Unnamed_158
Caption: Gene sets of the KEGG pathway, STAT3, NF-κB and PI3K/Akt

Genes (13): HTR2C IL21R JAK1 LAMTOR3 OR2T33 PDGFD POLR1H PTK2B PXN SLC25A31 SLC25A4 SMURF1 TNF
Column: cas0105-0537-sd5.xls-Table_S2-A-Unnamed_159
Caption: Gene sets of the KEGG pathway, STAT3, NF-κB and PI3K/Akt

Genes (12): HTR4 IL22 JUN MAPT OR2T34 PDGFRA PXN RAC1 SLC25A4 SLC25A5 SMURF2 TNFRSF1A
Column: cas0105-0537-sd5.xls-Table_S2-A-Unnamed_160
Caption: Gene sets of the KEGG pathway, STAT3, NF-κB and PI3K/Akt

Genes (12): HTR5A IL22RA1 JUP MAX OR2T4 PDGFRB RAC1 RAC2 SLC25A5 SLC25A6 SNF8 UQCR10
Column: cas0105-0537-sd5.xls-Table_S2-A-Unnamed_161
Caption: Gene sets of the KEGG pathway, STAT3, NF-κB and PI3K/Akt

Genes (12): HTR6 IL22RA2 KIT MECOM OR2T5 PFN1 RAC2 RAC3 SLC25A6 SOD1 SRC UQCR11
Column: cas0105-0537-sd5.xls-Table_S2-A-Unnamed_162
Caption: Gene sets of the KEGG pathway, STAT3, NF-κB and PI3K/Akt

Genes (11): HTR7 IL23A KITLG MEF2C OR2T6 PFN2 RAF1 SLC8A1 SOD2 STAM UQCRB
Column: cas0105-0537-sd5.xls-Table_S2-A-Unnamed_163
Caption: Gene sets of the KEGG pathway, STAT3, NF-κB and PI3K/Akt

Genes (11): IL23R KISS1R KLK3 MKNK1 OR2T8 PFN3 RAP1A SLC8A2 SP1 STAM2 UQCRC1
Column: cas0105-0537-sd5.xls-Table_S2-A-Unnamed_164
Caption: Gene sets of the KEGG pathway, STAT3, NF-κB and PI3K/Akt

Genes (11): IL24 KRAS LEP MKNK2 OR2V2 PFN4 RAP1B SLC8A3 STAMBP TAF4 UQCRC2
Column: cas0105-0537-sd5.xls-Table_S2-A-Unnamed_165
Caption: Gene sets of the KEGG pathway, STAT3, NF-κB and PI3K/Akt

Genes (12): IL25 LAMA1 LEPR MOS OR2W1 PIK3CA RAPGEF1 RASGRP2 SPHK1 TAF4B TFRC UQCRFS1
Column: cas0105-0537-sd5.xls-Table_S2-A-Unnamed_166
Caption: Gene sets of the KEGG pathway, STAT3, NF-κB and PI3K/Akt

Genes (12): IL26 LAMA2 LHB MRAS OR2W3 PIK3CB RASGRF1 RELA SPHK2 TBP TRAF6 UQCRH
Column: cas0105-0537-sd5.xls-Table_S2-A-Unnamed_167
Caption: Gene sets of the KEGG pathway, STAT3, NF-κB and PI3K/Akt

Genes (12): IFNL2 LAMA3 LHCGR MYC OR2Y1 PIK3CD RELN RHOA TACR1 TBPL1 TSG101 UQCRHL
Column: cas0105-0537-sd5.xls-Table_S2-A-Unnamed_168
Caption: Gene sets of the KEGG pathway, STAT3, NF-κB and PI3K/Akt

Genes (12): IFNL3 LAMA4 LPAR1 NF1 OR2Z1 PIK3CG RHOA ROCK1 TACR2 TBPL2 UQCRQ USP8
Column: cas0105-0537-sd5.xls-Table_S2-A-Unnamed_169
Caption: Gene sets of the KEGG pathway, STAT3, NF-κB and PI3K/Akt

Genes (10): IFNLR1 LAMA5 LPAR2 NFATC2 OR3A1 PIK3R1 ROCK1 ROCK2 TACR3 TFAM
Column: cas0105-0537-sd5.xls-Table_S2-A-Unnamed_170
Caption: Gene sets of the KEGG pathway, STAT3, NF-κB and PI3K/Akt

Genes (11): IFNL1 LAMB1 LPAR3 NFATC4 OR3A2 PIK3R2 ROCK2 SHC1 TBXA2R TGM2 VPS25
Column: cas0105-0537-sd5.xls-Table_S2-A-Unnamed_171
Caption: Gene sets of the KEGG pathway, STAT3, NF-κB and PI3K/Akt

Genes (11): IL2RA LAMB2 LPAR4 NFKB1 OR3A3 PIK3R3 SHC1 SHC2 TNNC1 TP53 VPS28
Column: cas0105-0537-sd5.xls-Table_S2-A-Unnamed_172
Caption: Gene sets of the KEGG pathway, STAT3, NF-κB and PI3K/Akt

Genes (11): IL2RB LAMB3 LPAR6 NFKB2 OR4A15 PIK3R5 SHC2 SHC3 TNNC2 UCP1 VPS36
Column: cas0105-0537-sd5.xls-Table_S2-A-Unnamed_173
Caption: Gene sets of the KEGG pathway, STAT3, NF-κB and PI3K/Akt

Genes (11): IL2RG LAMB4 LTB4R NGF OR4A16 PIKFYVE SHC3 SHC4 TRHR UQCR10 VPS37A
Column: cas0105-0537-sd5.xls-Table_S2-A-Unnamed_174
Caption: Gene sets of the KEGG pathway, STAT3, NF-κB and PI3K/Akt

Genes (11): IL3 LAMC1 LTB4R2 NLK OR4A47 PIP4K2A SHC4 SOS1 TRPC1 UQCR11 VPS37B
Column: cas0105-0537-sd5.xls-Table_S2-A-Unnamed_175
Caption: Gene sets of the KEGG pathway, STAT3, NF-κB and PI3K/Akt

Genes (11): IL3RA LAMC2 MAS1 NR4A1 OR4A5 PIP4K2B SOS1 SOS2 UQCRB VDAC1 VPS37C
Column: cas0105-0537-sd5.xls-Table_S2-A-Unnamed_176
Caption: Gene sets of the KEGG pathway, STAT3, NF-κB and PI3K/Akt

Genes (11): IL4 LAMC3 MC1R NRAS OR4B1 PIP4K2C SOS2 STAT1 UQCRC1 VDAC2 VPS37D
Column: cas0105-0537-sd5.xls-Table_S2-A-Unnamed_177
Caption: Gene sets of the KEGG pathway, STAT3, NF-κB and PI3K/Akt

Genes (11): IL4R LEF1 MC2R NTF3 OR4C11 PIP5K1A SPP1 STAT2 UQCRC2 VDAC3 VPS45
Column: cas0105-0537-sd5.xls-Table_S2-A-Unnamed_178
Caption: Gene sets of the KEGG pathway, STAT3, NF-κB and PI3K/Akt

Genes (9): IL5 MC3R NTF4 OR4C12 PIP5K1B SRC STAT3 UQCRFS1 VPS4A
Column: cas0105-0537-sd5.xls-Table_S2-A-Unnamed_179
Caption: Gene sets of the KEGG pathway, STAT3, NF-κB and PI3K/Akt

Genes (9): IL5RA MC4R NTRK1 OR4C13 PIP5K1C STAT5B THBS1 UQCRH VPS4B
Column: cas0105-0537-sd5.xls-Table_S2-A-Unnamed_180
Caption: Gene sets of the KEGG pathway, STAT3, NF-κB and PI3K/Akt

Genes (9): IL6 MC5R NTRK2 OR4C15 PPP1CA THBS2 TIAM1 UQCRHL VTA1
Column: cas0105-0537-sd5.xls-Table_S2-A-Unnamed_181
Caption: Gene sets of the KEGG pathway, STAT3, NF-κB and PI3K/Akt

Genes (10): IL6R MAP2K1 MCHR1 OR4C16 PAK1 PPP1CB THBS3 TIAM2 UQCRQ WWP1
Column: cas0105-0537-sd5.xls-Table_S2-A-Unnamed_182
Caption: Gene sets of the KEGG pathway, STAT3, NF-κB and PI3K/Akt

Genes (10): IL6ST MAP2K2 MCHR2 OR4C3 PAK2 PPP1CC RBSN THBS4 VAV1 VDAC1
Column: cas0105-0537-sd5.xls-Table_S2-A-Unnamed_183
Caption: Gene sets of the KEGG pathway, STAT3, NF-κB and PI3K/Akt

Genes (9): IL7 MAPK1 MLNR OR4C45 PDGFA PPP1R12A TLN1 VAV2 VDAC2
Column: cas0105-0537-sd5.xls-Table_S2-A-Unnamed_184
Caption: Gene sets of the KEGG pathway, STAT3, NF-κB and PI3K/Akt

Genes (9): IL7R MAPK10 MTNR1A OR4C46 PDGFB PTK2 TLN2 VAV3 VDAC3
Column: cas0105-0537-sd5.xls-Table_S2-A-Unnamed_185
Caption: Gene sets of the KEGG pathway, STAT3, NF-κB and PI3K/Akt

Genes (8): CXCL8 MAPK3 MTNR1B OR4C6 PDGFRA PXN TNC WAS
Column: cas0105-0537-sd5.xls-Table_S2-A-Unnamed_186
Caption: Gene sets of the KEGG pathway, STAT3, NF-κB and PI3K/Akt

Genes (8): IL9 MAPK8 NMBR OR4D1 PDGFRB RAC1 TNN WASL
Column: cas0105-0537-sd5.xls-Table_S2-A-Unnamed_187
Caption: Gene sets of the KEGG pathway, STAT3, NF-κB and PI3K/Akt

Genes (8): IL9R MAPK9 NMUR1 OR4D10 PLA2G10 RAC2 TNR XCL1
Column: cas0105-0537-sd5.xls-Table_S2-A-Unnamed_188
Caption: Gene sets of the KEGG pathway, STAT3, NF-κB and PI3K/Akt

Genes (8): INHBA MAX NMUR2 OR4D11 PLA2G12A RAC3 TNXB XCL2
Column: cas0105-0537-sd5.xls-Table_S2-A-Unnamed_189
Caption: Gene sets of the KEGG pathway, STAT3, NF-κB and PI3K/Akt

Genes (8): INHBB MDM2 NPBWR1 OR4D2 PLA2G12B RAF1 VASP XCR1
Column: cas0105-0537-sd5.xls-Table_S2-A-Unnamed_190
Caption: Gene sets of the KEGG pathway, STAT3, NF-κB and PI3K/Akt

Genes (7): INHBC MECOM NPBWR2 OR4D5 PLA2G1B RDX VAV1
Column: cas0105-0537-sd5.xls-Table_S2-A-Unnamed_191
Caption: Gene sets of the KEGG pathway, STAT3, NF-κB and PI3K/Akt

Genes (7): INHBE MET NPFFR1 OR4D6 PLA2G2A RHOA VAV2
Column: cas0105-0537-sd5.xls-Table_S2-A-Unnamed_192
Caption: Gene sets of the KEGG pathway, STAT3, NF-κB and PI3K/Akt

Genes (7): KDR MITF NPFFR2 OR4D9 PLA2G2C ROCK1 VAV3
Column: cas0105-0537-sd5.xls-Table_S2-A-Unnamed_193
Caption: Gene sets of the KEGG pathway, STAT3, NF-κB and PI3K/Akt

Genes (7): KIT MLH1 NPY1R OR4E2 PLA2G2D ROCK2 VCL
Column: cas0105-0537-sd5.xls-Table_S2-A-Unnamed_194
Caption: Gene sets of the KEGG pathway, STAT3, NF-κB and PI3K/Akt

Genes (7): KITLG MMP1 NPY2R OR4F15 PLA2G2E RRAS VEGFA
Column: cas0105-0537-sd5.xls-Table_S2-A-Unnamed_195
Caption: Gene sets of the KEGG pathway, STAT3, NF-κB and PI3K/Akt

Genes (7): LEP MMP2 NPY5R OR4F16 PLA2G2F RRAS2 VEGFB
Column: cas0105-0537-sd5.xls-Table_S2-A-Unnamed_196
Caption: Gene sets of the KEGG pathway, STAT3, NF-κB and PI3K/Akt

Genes (7): LEPR MMP9 NR3C1 OR4F17 PLA2G3 SCIN VEGFC
Column: cas0105-0537-sd5.xls-Table_S2-A-Unnamed_197
Caption: Gene sets of the KEGG pathway, STAT3, NF-κB and PI3K/Akt

Genes (7): LIF MSH2 NTSR1 OR4F3 PLA2G4A SLC9A1 VTN
Column: cas0105-0537-sd5.xls-Table_S2-A-Unnamed_198
Caption: Gene sets of the KEGG pathway, STAT3, NF-κB and PI3K/Akt

Genes (6): LIFR MSH3 NTSR2 PLA2G4B SOS1 VWF
Column: cas0105-0537-sd5.xls-Table_S2-A-Unnamed_199
Caption: Gene sets of the KEGG pathway, STAT3, NF-κB and PI3K/Akt

Paper: PMC4317839 (part 4 of 5)
